Source: Rummagene, which extracts columns of genes from supplementary tables. Genes are given as human symbols even where the study used another organism, and not in the table's order.

Genes (21): BTK, PRKX, PRKD1, CSNK1A1, AKT1, PRKACB, MINK1, MAPK8, IKBKB, EPHA2, PRKD3, NEK7, PRKACA, AKT2, GSK3B, LYN, IKBKE, AKT3, CSNK1A1L, PRKD2, PRKACG
Column: fimmu-14-1281607.nxml--Kinase
Caption: regulate NLRP3 were included in this work and their localization score are summarized in **Table 1**  Subcellular localization of NLRP3-regulating protein kinasesNAKT1AKT2AKT3PRKACAPRKACBPRKACGPRKXPRKD1PRKD2PRKD3CSNK1A1CSNK1A1LMAPK8IKBKBIKBKENEK7MINK1EPHA2BTKLYNGSK3B

Paper: PMC10654991
